Paper: PMC5421891
Source: Rummagene, which extracts columns of genes from supplementary tables. Genes are given as human symbols even where the study used another organism, and not in the table's order.

Column: oncotarget-08-24815.nxml--Target_gene
Caption: which was then used to perform the qPCR using the PowerUp SYBR Mastermix (Table **1**)  Human primers used for qPCRBeta actinZEB1SRGNVimentinCD44MKI67CXCL10CXCL12TNF-αIL-6CXCL1
Genes (8): CD44, CXCL1, ZEB1, IL6, MKI67, CXCL10, SRGN, CXCL12
